Paper: PMC11897958
Gene lists read by software from the paper's tables and supplementary files (Rummagene). Names were converted to human gene symbols, whatever the organism studied; row order is not kept.

Column: crc-24-0553.nxml-Table_1-Target; crc-24-0553_supplementary_data_suppsd.xlsx-Supplementary_table_4-gene
Genes (7): ASS1 B2M FUOM GABARAPL1 KRT8 ST8SIA1 STOML2
